Paper: PMC6890464
Gene lists read by software from the paper's tables and supplementary files (Rummagene). Names were converted to human gene symbols, whatever the organism studied; row order is not kept.

Column: elife-50087-supp5.xlsx-Processed_data-Factor
Caption: Published data (see **Supplementary file 5**)  Published datasets used.This file contains descriptions of publicly available raw data that were aligned and processed according to the Materials and methods section as well as publicly available pre-processed data used in the study
Genes (13): CHD4 CTCF ESRRB KLF4 KLF5 MBD3 NANOG NR0B1 RAD21 SALL4 SOX2 TBX3 XCL1

Column: elife-50087-supp3.xlsx-rfmodel_importance-Factor
Caption: included OCT4, peaks from Dox-treated ZHBTc4 cells (e.g. SS18/SOX2/NANOG), and promoter marks (e.g. H3K4me3/H3K9ac/RPB2) (**Supplementary file 3**)  Random forest model results.This file contains the top 500 features of the random forest model used to predict the cluster of regions based on overlap with ChIP-seq peaks from cistromeDB annotated as belonging to mouse ES cells.Importance values are derived from the model. Sample name, Factor, Cell line, and GSMID refer to sample data in GEO and ID refers to the sample ID in cistromeDB. Cluster 1–4 columns indicate fraction of regions overlapping the sample peaks
Genes (65): AEBP2 ARID3A ATRX BTAF1 CDK7 CHD4 CHRM2 CTCF CTNNB1 CXXC1 DNMT3B DPPA2 EP300 EPOP ESRRB EZH2 GATA1 GATA4 H2AZ1 H3C14 HDAC1 HEXIM1 KAT8 KDM2B KDM4C KDM5C KLF4 KLF5 KMT2B KMT2D MBD3 MED1 METTL3 NANOG NCAPH2 NR0B1 NRF1 OTX2 POLR2A POLR2B POU5F1 PRDM14 PRDM15 RAD21 RBBP5 RNF2 RUNX1 SALL4 SIN3A SINHCAF SMAD3 SOX17 SOX2 SP1 SPI1 SS18 SUZ12 TCF7L1 TET1 TFAP2C TGIF1 TGIF2 UTF1 ZBTB2 ZFP57
